Paper: PMC9662203 (part 1 of 2)
Source: Rummagene, which extracts columns of genes from supplementary tables. Genes are given as human symbols even where the study used another organism, and not in the table's order.

Column: PSP4-11-1527-s007.xlsx-Pneumonia-Node_Name
Caption: that were common to multiple drug‐ADR pairs and distinct to ADRs (Figure 3a, File **S3**)  File S3  Click here for additional data file
Genes (343): ACKR3, DRD4, TNF, INSL5, CCR2, GPER1, CXCL2, SSTR4, LPAR2, NPS, FPR3, LHB, GPR84, GPHA2, PTGDR2, TNFRSF1B, ADM, PLG, HTR1B, GIP, CXCR3, FCGR1A, CCR7, S1PR5, FSHR, SUCNR1, VIPR2, TAS2R45, GRM2, GCG, GPR27, DRD1, OPRL1, PTGS2, NMUR1, AGT, CHRM2, GNAI3, F2RL1, POMC, TAS2R8, ADORA3, IL4, CRH, TAS2R42, PENK, IL1B, NPSR1, FCGR3A, FN1, IL2RB, GPR15, SCTR, ADCYAP1R1, TAS2R41, FPR2, C5AR1, NPW, PPY, LPAR5, ADRB3, CCR3, IL2, IAPP, VIM, TNNC1, CASR, TAS2R38, GNAS, TAS2R31, HEBP1, AGTR2, HTR2B, GNG2, IL2RG, NPY5R, PTGER3, CNR1, HTR4, NPY1R, NPBWR2, ATM, APP, HTR1F, C3, CXCL8, CSF2, NMUR2, TAS2R5, CXCL3, FPR1, HRH2, INSL3, GPR45, ADCYAP1, MYLK, ACTN2, TAS2R20, GALR1, CCR5, S1PR4, GPR20, CCL23, CCR10, PMCH, HTR1E, GALR2, MCHR2, RAMP1, TAS2R60, CALCA, CXCR1, BIRC3, MC2R, RXFP3, BIRC2, GRB2, TSHB, S1PR2, ADRA2B, SYK, PTH2, EGFR, OXER1, LPAR1, CORT, LTB4R, CCL5, PTH, MED1, SERPINC1, PTAFR, CALCB, CCR4, LTBR, GPR55, F2R, CYSLTR1, CXCR4, CXCL10, CHRM1, MC5R, TAS2R19, RAMP3, PDYN, CARD11, ADRA2A, NPY2R, HRH4, VIP, GRM7, GPR83, MC3R, TAS2R10, CXCR5, CFTR, P2RY13, TAAR1, MAP3K14, CNR2, TAS2R30, FCGR2A, BDKRB1, IKBKB, TAS2R43, PNOC, LTB, HTR7, GPR150, TAS2R40, GABBR1, ADORA1, PTGDR, ANXA1, CALCRL, CCR9, S1PR3, ADM2, GAL, GPR32, RXFP2, TP53, CCR8, F2, CCL25, RLN2, TAC1, CHRM5, CCR1, TAS2R50, CGA, PTGER4, PLAT, GCGR, CCL21, RXFP4, HCAR1, CCL20, DRD3, CHUK, LPAR3, GRM6, TRIP10, MYD88, MCHR1, VIPR1, ADRA1D, CXCL5, IL2RA, DRD2, CCR6, TAS2R14, ADRB1, NPY4R, CHRM3, NPB, TAS2R7, GABBR2, NFKB1, HRH1, SAA1, BDKRB2, CXCL11, NPY, TAS2R9, CALCR, SSTR2, PPBP, FSHB, CXCL6, GPR25, GPHB5, IL1R1, GPR18, P2RY4, PPARD, SSTR3, LHCGR, CXCL12, GALR3, NFKBIA, ADRB2, CXCL13, PTGER2, RLN3, HTR6, MC1R, IL6R, TRAF3, HTR2C, GNAI1, OPRM1, GPBAR1, MTNR1B, CCL27, TRAF2, ADRA2C, GPR176, FABP5, LTA, APLN, HP, CXCL16, SSTR5, HTR1A, RXFP1, DRD5, OPRK1, CXCR2, MTNR1A, PF4, GLP2R, IL5, GHRH, TSHR, GNB1, CXCL9, NPBWR1, CAV1, GRM8, TAS2R4, GNAI2, NLRC4, CXCR6, IGF2R, CFB, TNFRSF1A, ADRA1A, PTHLH, TAS2R3, HTR5A, S1PR1, GPR17, GIPR, HRH3, PPARG, NFKB2, ALB, P2RY14, HCAR3, GNAT3, PTH1R, APOA1, HCAR2, OPRD1, NMU, CHRM4, CCL19, GHRHR, ADORA2B, CCL16, IL7, SSTR1, TAS2R46, SST, TAS2R16, C3AR1, TAS2R1, CXCL1, C5, CRHR1, ADRA1B, CCL28, DERL1, HTR1D, PYY, RAMP2, P2RY11, OXGR1, SCT, NMS, STAT3, GRM4, KNG1, CALM3, APLNR, PTGIR, IL5RA, JAK3, PTH2R, P2RY12, TAS2R39, HTR2A

Column: PSP4-11-1527-s007.xlsx-Hypertension-Node_Name
Caption: that were common to multiple drug‐ADR pairs and distinct to ADRs (Figure 3a, File **S3**)  File S3  Click here for additional data file
Genes (605): HTR1A, S1PR4, CCK, TAAR1, PROKR1, FGF8, TAP1, AGTR1, CXCR2, PTH, ADCY1, EFNA1, GNAS, HTR1F, MC2R, CXCR6, PLAT, GPR25, PLCG1, SH2B1, ADRA1B, MC5R, GPBAR1, IGF1R, P2RY11, HRH3, TACR1, NRG1, DERL1, PROK2, ADM, MC1R, DNM2, CXCL6, PDE4D, MAPK1, NPBWR1, CCR4, PIK3CA, OXER1, C3AR1, MET, PTGER3, TSHR, INSR, HTR6, RLN2, TAS2R10, UTS2, CNR2, EPHA2, GRIN2B, HTR7, ATM, CCR7, NPY4R, ADCY9, ITGB3, CALR, HRH1, APOA4, FGF7, PMCH, SAA1, PTH2R, ROCK2, TAS2R1, INS, FFAR3, LPAR4, TAS2R50, PTGS2, PNOC, GPHB5, UTS2B, PXN, EDNRA, NGF, NFATC3, IAPP, GIPR, AGT, S1PR3, NPY5R, FGF1, CST3, GPR4, SPECC1L, NMUR1, TRHR, P2RY10, RLN3, PALB2, F2RL1, CXCL1, PENK, HTR5A, GABBR1, NMB, JAK3, PTH2, NRG4, CCL16, CSF2, PDYN, TAS2R13, HCAR2, GPR150, PDE4A, PTK6, TAS2R41, PDE4B, SCTR, NPFFR1, NPHS1, TAS2R42, CRKL, RXRG, P2RY12, YES1, PLAUR, STAT3, NFATC1, TACR2, APP, GRIN2A, ABL2, ANGPT1, CSK, SERPINC1, TAS2R19, GAB2, RAP1B, IL6R, NMU, SUCNR1, POMC, F2RL3, QRFPR, ANXA1, GPR132, MAP2K2, ERBB3, DRD4, SMAD3, TAS2R20, RXFP3, TAS2R7, PIK3CB, FRS2, CCR5, CRK, EGFR, MTNR1A, PPBP, ADORA1, FGA, FGB, LHCGR, HDAC3, PTPN11, TRIM24, GPR84, GNRHR, HSP90AA1, GRP, RAMP2, DRD2, TAS2R38, GPR55, RXRA, ADRA1D, CCR8, CHRM3, ADCY6, NTSR2, ERBB4, TAC1, PPARA, NPY1R, FGF23, GCGR, TAC3, CHRM5, APOC3, CAV1, CXCL9, ITGA2, FGFR4, GLP2R, CCR10, CALCA, JAK1, LTB4R, GRM5, CALCB, GNG2, NPFF, LCK, FGF20, FGF17, PTGDR2, GNRH2, NPSR1, DRD1, XCR1, CCL5, IL3RA, APOC1, AVPR1A, SSTR3, TAS2R14, FGG, PYY, ADRB1, NPW, GALR2, STAT1, TIAM1, GRM8, PPY, C5AR1, ACKR3, FFAR2, FGF16, BCR, EDN1, CCKBR, GABBR2, HTR2C, ADRA2B, AVPR1B, CHRM4, CAMK2G, CRH, CNR1, FPR3, GNAQ, HLA-DPB1, CXCL12, EPHA8, HCRTR2, EDN3, C3, RXFP1, LDLR, MGST3, MTNR1B, GNA15, CSF2RB, F5, RYR2, LTB4R2, GRM4, GPR27, NCK1, CASR, SSTR4, P2RY13, KLB, IRS2, GPRC6A, TAS2R60, HCRT, SHC1, GHRHR, RARA, HRAS, LAT, GAST, FGF10, CFH, FPR2, FGF4, HRH4, TAS2R46, GPR32, TAS2R5, CCR1, NPY2R, NTS, SSTR2, HLA-DRB1, NPS, PPFIA4, PTGER2, CXCL2, FGF19, HCRTR1, KISS1, CCR3, CGA, NPY, SERPINE1, PTAFR, P2RY4, HEBP1, CCR9, KCNMA1, SST, VIPR1, TAS2R43, ADRA1A, TGFB1, PTGER4, MCHR1, S1PR1, CRMP1, TTR, GPR83, OPRK1, GPR68, TNF, PPARG, LPAR1, HTR1B, GPR15, LPAR6, FGF3, TAS2R39, LPAR5, CYSLTR1, DRD3, PDE4C, PPARGC1A, SRC, PTK2B, TAS2R16, CHRM1, GNA11, GNA14, ADRB3, NPBWR2, GCG, MLNR, HP, GRPR, PIK3R2, CCL27, DRD5, CXCR5, OPRM1, APLN, DMD, TACR3, NMS, HCAR1, LPAR2, CD47, ADCY4, JAK2, TGFBR1, P2RY2, ADCY5, CHRM2, PROKR2, XCL1, ADCY3, CXCL13, QRFP, FGF6, GALR1, KRAS, STAT5B, FGF2, ERBB2, RAMP3, TAS2R3, LRP2, PTPN1, GRB2, NTRK1, GRIN1, TP53, S1PR5, GPR20, CSF2RA, NCOR1, ADCYAP1, NMBR, GPER1, CXCL16, SSTR1, GRM7, CXCL8, CXCR3, CCL25, EPHB2, PTGIR, ADRB2, SCARB2, ALOX5, GNB1, PPP3CA, GNAI3, LHB, OPRL1, APOB, MAP2K1, KNG1, PTHLH, MGST1, AVP, PDGFRB, CALCR, PTK2, HGF, OPRD1, CRABP2, ADM2, ROCK1, GIP, GPR18, SDC2, CCR2, GRB7, STAT5A, OXTR, LYN, GPR45, FGFR1, KDR, HGS, CANX, HTR2B, CXCL11, APOA1, IRS1, FGF22, GPR17, CDC42, NCOA3, TAS2R4, TAS2R45, FGF5, PIK3R1, OPN4, FSHR, IL5, ADORA2B, PF4, UTS2R, GRM6, FSHB, GHRL, BDKRB1, GNAI1, FGF9, MLN, SMAD2, TAS2R8, NMUR2, PTGDR, KISS1R, RXFP4, GNA12, APBB1IP, RET, EDN2, C5, TAS2R9, F7, PDGFA, CCL28, PTGER1, GNAI2, CCR6, NRAS, P2RY1, RHOA, ADORA3, SSTR5, GALR3, HTR1D, CRHR1, PROK1, S1PR2, TSHB, CXCR1, AGTR2, XCL2, GRAP2, EGF, GRIN2C, NTSR1, INPPL1, CORT, INSL3, VIPR2, NPFFR2, GNAT3, PPP3R1, FYN, MED1, NCOR2, INSL5, HBEGF, FN1, VEGFA, EREG, LPAR3, CCL23, APLNR, SOS1, GAL, TGFBR2, LTA, F2RL2, VIP, BDKRB2, TAS2R40, AKT1, M6PR, AKAP9, VWF, GHRH, PDGFB, PECAM1, PTGFR, GHSR, MC3R, RAMP1, HCAR3, CYP1A2, CCL19, RARG, TEK, GPR65, HTR1E, MYLK, KL, HTR4, ADCY8, RXRB, IGF1, IL2, ADCYAP1R1, ITGAV, TAS2R30, FPR1, OXGR1, MGST2, FGFR3, ADORA2A, CALM3, RARB, CXCR4, CXCL10, GPR176, PDGFRA, CXCL5, CYSLTR2, FGFR2, CCL20, EPHB1, BRAF, GNRH1, CCL21, GRM1, LDLRAP1, TRH, F2R, GP1BB, MAPK11, RAF1, CCKAR, F2, IL3, OXT, BTC, KIT, MCHR2, EDNRB, RAP1A, ADCY7, ABL1, HRH2, RXFP2, CALCRL, P2RY14, PLG, TAS2R31, SLC18A2, PTH1R, SCT, GRM2, AVPR2, KITLG, MAPK3, HTR2A, ALOX5AP, CXCL3, ALB, FFAR1, CFTR, SCN5A, ITGA2B, CYP3A4, APOE, ADRA2C, P2RY6, ADRA2A, NPB, FGF18, GPHA2

Column: PSP4-11-1527-s007.xlsx-Myocardial_infarction-Node_Name
Caption: that were common to multiple drug‐ADR pairs and distinct to ADRs (Figure 3a, File **S3**)  File S3  Click here for additional data file
Genes (585): APLNR, EREG, TGFBR2, DRD1, XCR1, TAS2R19, NPBWR1, HCAR2, KITLG, FRS2, HTR1B, RAMP1, UGT1A1, NPFF, HTR6, CRH, PIK3R2, CALM3, VEGFA, HCAR1, FGF2, OPN4, PTGER3, ADRA1D, IGF2, ADRA2B, TRH, S1PR1, EPHA2, GNAI1, TGFBR1, ADCYAP1, GFAP, ABL2, GPR55, PTGDR, TAC1, FFAR1, F2RL2, CXCR6, PAK3, CALCRL, CNR2, GHRH, ADORA2A, SSTR5, GRIN1, ATP5PF, GNB1, FGG, MED1, PPBP, LTB4R, TAS2R1, CXCL9, PTAFR, APOA1, GRM2, FCGR1A, F5, HTR1E, P2RY10, HTR4, HADH, DMD, JAK2, INS, GNA15, CD36, MLNR, FN1, HLA-DQB1, SSTR4, PTGER2, NRG4, P2RY12, GPR65, TACR1, CXCR1, CSF2, EDNRA, GPR20, ADRB3, GPBAR1, LRRK2, GRP, KL, MGST2, CALCA, IGF1R, SMAD3, IL2, TAS2R7, CXCR3, TP53, TTR, GH1, TAS2R42, ADORA3, CXCL6, APP, CYP3A4, GAL, P2RY2, KISS1, TAS2R38, FGFR3, MTNR1A, CCR3, CDCP1, CXCL2, ADRA2A, NPS, ADORA2B, NTRK1, GRIA1, MC5R, GPR150, HRH4, ELMO2, GNAS, SERPING1, CCL27, PTPN11, NPY2R, FGF3, FGF19, GPR45, ABCA1, ALOX5, TAS2R16, SH2D2A, PIK3CA, FGF17, PTK2, MMP2, P2RY1, PTGS2, EDNRB, EDN3, PROKR2, CHRM4, EDN2, CCL19, GRM5, TAS2R41, CCR6, CHRM2, PTH2, P2RY6, ADM, AGTR2, FGF23, MYD88, QRFP, FGF16, MET, DRD5, CFH, APOA4, NMB, CASR, ALOX15, NTS, TLR4, GPR83, APOC1, LPAR6, CHRM5, PF4, HLA-DQA1, SRC, PENK, RXFP4, TACR3, NCOA3, GRPR, CCR9, NMU, FCGR2A, FCGR3A, P2RY14, ADORA1, KCNMA1, PYY, S1PR4, HTR2A, PDPK1, S1PR2, C5AR1, RAF1, AVPR1A, GIP, MAPK3, VIPR1, DAB2, GNRH2, ADRB2, PLAT, UGT1A10, CCKBR, CHRM3, AVPR1B, NPY4R, MTNR1B, GRM1, GPR17, CCL5, BDKRB2, ADRA1A, PPY, TF, TAS2R31, PDCD1, NPY, CCR7, MMP1, E2F1, PPARA, GRB7, ERBB2, FGB, SAA1, TAS2R43, NRG1, UGT1A9, F2RL3, KNG1, GNAI3, GRIN2B, NCK1, TAS2R30, DRD4, RIPK1, ACKR3, SERPINE1, GALR1, NTN1, GPR27, CXCL11, FFAR2, LHB, GNAT3, IAPP, ANXA1, APOA2, NTSR1, TGFB1, DRD2, C3, PTH2R, CCL16, P2RY13, PTGFR, EDN1, CXCL16, NTSR2, SERPINA1, ITGB3, PNOC, HTR7, GABBR1, FGFR2, TAS2R20, PLAUR, ATM, EGFR, HEBP1, CCKAR, SST, PIK3CB, CCK, UTS2, CCR5, F7, CAV1, SCN5A, CRHR1, YES1, POMC, UGT1A8, SEC24D, CXCL13, ERBB4, GNAQ, NPW, HLA-DRB1, IGF1, LPAR1, GNA11, FGF18, LRP2, SSTR3, PMCH, BRAF, NPBWR2, F10, REN, FGF7, FGF8, HRH3, AGT, TSHB, CCR2, CCL23, GRM8, NRP1, GPR32, DRD3, HLA-E, CXCL10, RXFP3, GPHA2, KRT8, RXFP1, PTHLH, HTR2C, MC3R, OPRM1, GRB2, HCRTR2, NPB, DERL1, FGF20, CCR8, CGA, GPR18, C5, HBEGF, CCR10, HCRT, CCL21, ELMO1, FFAR3, STAT5B, CHRM1, OXT, HRH2, RLN3, KIT, FPR1, GNA14, MCHR2, GPHB5, RAMP3, GAST, LDLR, FGFR4, FGF10, TNF, CCR1, PTGDR2, GRM6, CCL25, BTC, TNFRSF1A, HDAC3, PDGFA, VIP, NCOR1, LTA, TAS2R5, GNG2, PTH1R, OXER1, ITGA2, CORT, S1PR3, MC2R, GHSR, HGF, FPR2, PIK3CG, CXCL8, TAS2R13, FGF22, CALCR, GRM7, INSL3, TAS2R4, PDYN, CDC42, TAAR1, CXCR5, NMUR2, TAS2R40, LHCGR, NMS, SHC1, LPAR5, PTGER1, CCL20, TSHR, GHRL, MGST1, OXGR1, MLN, FGF4, ITGA2B, S1PR5, TAS2R10, SOS1, RXRA, CD59, OXTR, KISS1R, LPAR3, PLG, TAS2R39, CXCR2, FSHB, CALR, ADRB1, NPY1R, UTS2B, ADRA1B, PIK3CD, PLAU, P2RY4, MMP9, PROK1, HTR1D, AHSG, LTB4R2, FSHR, SERPINC1, F2R, RAMP2, PTPRA, HCRTR1, KLB, NDUFA2, LAT, FGF9, NCOR2, HRH1, TAS2R9, SUCNR1, GSN, XCL2, TIMP2, XCL1, TRHR, PIK3C2A, NPY5R, CD14, GPER1, HRG, NPFFR1, IRS1, MGST3, LPAR4, GNAI2, GPR68, HRAS, F2, TAC3, GPR4, ATP5F1D, PROKR1, GNRHR, KRT16, GPRC6A, CNR1, CD28, SSTR1, GPR25, INSL5, C3AR1, CXCL3, TAS2R45, CXCL5, PTGIR, BDKRB1, CXCL1, VIPR2, GCGR, LPAR2, GRM4, SMAD2, GALR3, HTR1A, NMBR, GPR84, APOB, MAPK1, FPR3, TAS2R3, NPSR1, PTGER4, FGF6, NMUR1, SCTR, GALR2, FGF5, HTR5A, CYSLTR2, FKBP1A, MC1R, PROK2, TAS2R60, IRS2, IGF2R, ACE2, GCG, HP, CANX, SSTR2, CYP1A2, LDLRAP1, APOC3, TAS2R46, PIK3R1, CFTR, TACR2, TBXA2R, RB1, INSR, CXCR4, GPR15, ADM2, APOE, TAS2R8, NPFFR2, OPRD1, FGF1, TAS2R50, PTH, ALB, AKT1, LCK, GLP2R, ALOX5AP, GPR132, FGA, FES, VAMP8, CALCB, RXFP2, VWF, F2RL1, GRIN2A, LYN, CCR4, OPRL1, HTR2B, HCAR3, MT-ND1, UTS2R, TAS2R14, SIRPA, PPARG, APLN, OPRK1, ABL1, CST3, CXCL12, FYN, ARHGEF7, GABBR2, FGFR1, MCHR1, F3, MMP14, RLN2, P2RY11, GHRHR, CCL28, ADCYAP1R1, QRFPR, KDR, CYSLTR1, ANGPT1, GPR176, GNRH1, VTN, PECAM1, AGTR1, SCT, PDGFRB, F8, GIPR, HTR1F, ACE, ADRA2C

Column: PSP4-11-1527-s007.xlsx-Peripheral_neuropathy-Node_Name
Caption: that were common to multiple drug‐ADR pairs and distinct to ADRs (Figure 3a, File **S3**)  File S3  Click here for additional data file
Genes (95): IGF1, PPARA, RARB, INSR, ERBB2, IL17RD, TGFB1, ERCC2, GJC2, MGST3, CYP3A4, ADRB2, SCN5A, MAPK3, NCOA3, TP53, MED9, PIK3CA, ATM, DNM2, APOB, ERCC4, SPTBN2, ALB, IL2, HDAC3, XPA, BRAF, APOE, GFRA1, IRS1, XPC, ERCC3, EGF, MED25, CYP1A2, CHKB, CSF2, RARG, ARTN, IGF2, NEFL, RXRB, FGFR4, PPBP, GTF2H1, CUL4B, SERPING1, PTGS2, KCNMA1, PARP1, SMAD3, MGST2, FKBP1A, LDB3, SETX, RASGRP1, CACNA1I, GSN, PPARG, SACS, HGF, MAPK1, MED1, TLN2, NLRC4, IRS2, ICOS, IGF1R, IL3, EGFR, RET, FCGR2A, JAK2, LAT, GFAP, FCGR1A, NCOR1, FCGR3A, RXRA, MGST1, RARA, TTR, NCOR2, DDB2, CRABP2, KRAS, INS, CD3G, PTGDR2, APP, RXRG, GDNF, TGFBR2, SPAST

Column: PSP4-11-1527-s007.xlsx-Delirium-Node_Name
Caption: that were common to multiple drug‐ADR pairs and distinct to ADRs (Figure 3a, File **S3**)  File S3  Click here for additional data file
Genes (216): CCL21, MGST1, PPY, NPY, CCR7, NPBWR1, APP, CXCL3, CCR1, TAS2R46, CXCR3, PF4, GCG, ADRA1B, BDKRB1, CXCR4, GNAT3, CHRM3, GRM4, RLN3, SSTR5, GRIN1, NPB, TAS2R13, GPER1, SST, CXCL16, GPR18, ALB, TAS2R39, CCR5, HTR1A, OPRD1, SSTR4, CXCL5, P2RY12, DRD4, CCR6, GPR55, C5AR1, HTR2B, HTR1D, LPAR5, C3, OPRL1, TAS2R19, CHRM4, TAS2R14, CXCR2, CNR2, HTR2C, P2RY11, CCR2, NPY1R, CCL27, TAS2R40, HCAR2, ANXA1, S1PR4, CASR, NPY2R, P2RY4, TAS2R9, CCR8, NPS, GAL, LPAR3, APLNR, CXCL8, CXCL10, CCL28, CHRM2, DRD1, DRD2, GABBR1, ADORA3, CCL16, CCR10, GALR3, MTNR1B, PTGDR2, CXCL6, ADRA1D, CNR1, NMUR1, HCAR1, HCAR3, CYP1A2, S1PR5, INSL5, CXCL2, HTR2A, TAS2R38, GALR2, MGST2, NPBWR2, SUCNR1, TAS2R10, FPR1, OPRK1, RXFP3, TAS2R5, HTR5A, CHRM5, CXCR5, DRD3, BDKRB2, ADRA1A, HRH3, LPAR1, CCR9, GALR1, GRIN2A, ADRA2C, CCR3, GRM8, CXCR1, PENK, PPBP, CXCL11, SSTR1, ADORA1, NPW, TAS2R31, CCL19, TAS2R20, CXCR6, GABBR2, LPAR2, HTR6, CXCL9, TAS2R60, PNOC, CXCL1, TAS2R42, PDYN, SSTR3, RXFP4, MGST3, TAS2R1, DRD5, PTGER3, MCHR2, TAS2R50, TAS2R41, NPSR1, KNG1, GNG2, NPY5R, FPR3, ADRA2B, TAS2R30, ACKR3, ADRA2A, CHRM1, HTR1E, GNAI3, S1PR2, OPRM1, C5, MTNR1A, CXCL12, CCL23, AGTR2, HTR1B, TAS2R3, CYP3A4, GNAI1, GNB1, CXCL13, CCL25, CCR4, APOE, GRM2, TAS2R7, S1PR1, APLN, HEBP1, HRH1, GRIN2B, NMS, TAS2R16, NPY4R, S1PR3, NMU, TAS2R45, HTR7, CCL20, GCGR, NMUR2, TAS2R8, C3AR1, HRH4, AGT, GPR17, GRM7, POMC, OXGR1, CORT, GNAI2, FPR2, P2RY13, MCHR1, TAS2R43, SSTR2, CALM3, PYY, SAA1, OXER1, GRM6, TAS2R4, CCL5, HTR1F, P2RY14, SCN5A, PMCH

Column: PSP4-11-1527-s007.xlsx-Myopathy-Node_Name
Caption: that were common to multiple drug‐ADR pairs and distinct to ADRs (Figure 3a, File **S3**)  File S3  Click here for additional data file
Genes (276): TTR, ARTN, SPAST, TAS2R30, CCR1, DRD4, CCR4, NMUR1, BIN1, CCL19, GNB1, SSTR2, CCL21, GSN, CCR6, AGT, TAS2R20, SAA1, BDKRB1, POMC, GPR55, EGFR, CXCL13, GRM7, GFAP, TAS2R7, OPRK1, PNOC, GRM6, DRD1, TAS2R43, TAS2R40, ADRB2, CCL5, CYP1A2, TAS2R31, NPY1R, CXCL1, DNM2, HTR5A, GCG, HCAR3, HTR7, PTGDR2, OPRL1, GNAI2, BDKRB2, CXCL12, CXCL3, ADRA2A, S1PR1, FGFR4, CXCR2, CCL23, HTR1E, CCR5, GCGR, NPY, CCL27, GALR2, DRD5, NCOA3, ALB, PYY, HEBP1, CHRM3, CXCR4, SSTR5, RARG, CXCL9, HRH1, TTN, KNG1, TAS2R39, LPAR1, APOE, CXCL5, CCR7, P2RY14, KCNMA1, IL2, CCL28, CCL25, GJC2, NPS, GNG2, RXRG, AGFG1, SUCNR1, TAS2R50, APLN, GFRA1, TAS2R4, NPBWR1, CFH, AMPH, GALR3, GPR17, SACS, SPTAN1, P2RY11, P2RY12, NPSR1, C3AR1, UBB, LDB3, PPY, PF4, GABBR1, GRM8, CXCR3, KRAS, S1PR5, FPR2, TRAPPC11, CORT, APLNR, MGST2, SSTR1, ADORA3, ERBB2, GNAI3, NMU, APOB, CXCL6, OXER1, NMS, SETX, ADRA1A, OPRD1, SSTR4, CXCL8, CXCR5, NPY2R, RYR2, CXCR6, CNR2, APOC1, CNR1, RXFP3, RARA, CST3, ATM, HCAR1, PMCH, EGF, GDNF, APP, TOMM40, HTR1D, NPB, ACKR3, CCR3, MED25, TAS2R8, MCHR1, CASR, TAS2R42, S1PR4, TLN2, HTR2C, CXCR1, FPR1, C5, GAL, GPR18, SPTB, CYP3A4, SST, GALR1, MGST3, CCR9, TAS2R19, LPAR5, HTR1B, HTR2B, CHRM2, PENK, HTR2A, CCR8, ANXA1, ADORA1, TAS2R45, CHRM4, RLN3, RXFP4, NMUR2, CHRM5, MCHR2, RXRA, TAS2R5, CRABP2, GPER1, CHKB, ADRA2C, PIK3CA, OXGR1, DRD3, TAS2R41, NPY5R, CCR2, S1PR2, MGST1, SERPING1, ADRA1B, TAS2R1, P2RY4, HRH3, RXRB, MTNR1B, TAS2R10, TAS2R38, SCN5A, PPBP, GNAI1, CXCL11, OBSL1, LAT, ADRA2B, DMD, CCL16, NLRC4, PTGER3, IL3, SSTR3, LPAR2, PPARG, FPR3, TAS2R14, NEFL, TAS2R3, NPW, INSL5, NPY4R, SPTBN2, FN1, HTR1A, HGF, HRH4, ACTN2, CCL20, GRM2, P2RY13, TAS2R9, CXCL2, RARB, HCAR2, LPAR3, AGTR2, CXCL10, CXCL16, NPBWR2, CSF2, HTR6, RET, HRAS, TAS2R46, MTNR1A, TAS2R16, C3, CCR10, MED9, CHRM1, RASGRP1, S1PR3, TAS2R60, HTR1F, GNAT3, PDYN, GABBR2, JAK2, C5AR1, DRD2, NCAM1, SPTBN4, GRM4

Column: PSP4-11-1527-s007.xlsx-Hemorrhage-Node_Name
Caption: that were common to multiple drug‐ADR pairs and distinct to ADRs (Figure 3a, File **S3**)  File S3  Click here for additional data file
Genes (490): GABBR1, FGFR3, NPBWR2, KIT, CDC42, FPR1, TAS2R3, HRAS, F5, CCR1, RXFP4, KRAS, FGF23, PDGFRA, CXCL10, PLG, LY96, IFNG, CASR, SERPINE1, S1PR1, KCNJ11, FOLR1, PDYN, CCR4, TRAF3, RELB, CCR3, LCK, GPR45, PTGS2, PIK3R2, LAT, GRB2, PTGER1, ADCY4, SLIT2, DRD2, GPR84, FGB, NPS, HTR2A, GPBAR1, SOS1, CCL23, PF4, CHUK, NRG1, APLN, CGA, FGFR1, BDKRB2, PENK, ADRB1, CSF2, FGF6, CRHR1, ADCY7, TAS2R19, NPY, HEBP1, SSTR5, LHB, VEGFA, KRT8, GNAQ, CCR5, MCHR1, ERBB4, RAMP3, FGF9, PTGIR, TLR3, FGF17, CCL25, SPTBN5, SCTR, ACKR3, TAS2R7, SSTR3, GRM4, KNG1, PLAT, PTGER4, CXCL9, TAS2R50, HRH3, HTR2B, IL1A, PPBP, SMAD3, JAK2, KLB, POMC, CYP1A2, PTHLH, MAP3K14, FYN, OPRK1, TAS2R30, CXCL3, CCL19, GNAI2, TGFB1, NPB, RXFP3, ITGB3, C3, FZD4, RXRG, SSTR4, SRC, CCR7, RXFP2, RAF1, FGF4, S1PR5, CXCL13, FPR3, GJA1, ADORA3, EPHA2, TAS2R46, ADCY8, CCR6, RET, RXFP1, STAT5B, HCAR2, TAS2R10, NMS, CRKL, VAV1, CALCA, FSHR, GRM8, CHRM2, GNAI3, B2M, MC2R, GALR3, HP, PDGFA, ADORA1, GNAS, TAS2R38, NMUR2, TF, FN1, APOE, GLP2R, ANXA1, FGF2, MCHR2, TJP1, ADRA1B, CCR10, SERPINC1, SSTR1, CORT, TGFBR1, FKBP1A, BDKRB1, ADCYAP1, HTR1F, FGF10, TAS2R41, NRAS, TAS2R8, LTA, ITGA2B, MGST2, GFAP, ANGPT1, MC5R, HTR5A, GAB2, FGFR4, CXCR3, F10, BIRC2, LPAR3, CYP3A4, GP9, CXCR1, DRD5, SLA2, RARG, PDE4D, FGF19, NPY5R, TAS2R14, RARB, CNR2, LPAR5, F7, KRT5, MGST1, VTN, RXRA, TAS2R16, C3AR1, VWF, CALCR, FGG, CHRM4, CXCL6, NPY2R, CXCR6, DRD3, BIN1, ITGAV, HSP90AA1, GABBR2, PTH1R, ROCK1, HTR1D, FSHB, GRIA1, OPRD1, MTNR1A, PNOC, CRABP2, ADRA1D, AGTR2, UBC, TP53, CRH, HCAR3, GPR15, TNFRSF1B, GPHA2, TAAR1, EGFR, FGF7, S1PR2, CRK, APOA1, P2RY12, BCR, HLA-DPB1, ADORA2B, ADCY3, KCNMA1, PECAM1, GHRHR, HTR6, GCG, GPR55, HRH4, PDE4C, INSL3, PYY, GPR25, GRM2, C5, PTH2R, ADM2, GPHB5, GRM6, TAS2R43, IAPP, LHCGR, ADRA2C, ABL1, FGF16, GNRHR, NCOA3, TAS2R20, SSTR2, RLN2, FGF20, DOCK1, GRB7, HTR7, ADCYAP1R1, NMUR1, PDGFB, FGF22, HTR1A, GALR1, IKBKB, PDGFRB, CCL27, PTGDR2, NPY1R, MC3R, PTGER3, CXCR4, ADRA2B, GPR18, LYN, HTR4, GPR17, S1PR3, HCAR1, TAS2R9, GNB1, NPY4R, CXCL16, CCL5, ADCY9, PTPN11, PTGDR, TAS2R13, CCR8, TEK, RAMP1, TRAF2, CHRM1, ITGA2, KITLG, CXCL2, TAS2R31, NPSR1, EDNRB, CYSLTR2, EDN1, GALR2, NFKB2, KL, GNG2, LPAR2, YES1, GP1BB, SCT, GPR83, CCL21, CST3, AVP, CXCL1, ABL2, FGFR2, APP, GHRH, SCN5A, PRKCQ, GPR27, IRAK4, CHRM3, CCL16, ADRA2A, ADM, ITK, PTH2, S1PR4, ERBB2, FGF8, GPR32, IRAK1, HIF1A, RAMP2, NRG4, HTR1B, GRM5, CCL28, IL1B, NPBWR1, TSHB, RARA, TAS2R5, BRAF, DNM2, NMU, TAS2R40, ADRB3, NPW, CALCRL, CXCL5, TAS2R60, PMCH, GNAI1, PIK3CA, PTPN22, P2RY13, AGT, MGST3, IL1RAP, LPAR1, TLR4, KDR, OXER1, BTC, GPER1, SUCNR1, CAMTA1, P2RY14, CXCR2, VIPR2, ABCC8, CXCR5, CCR9, SAA1, SHC1, GNA11, CHRM5, CCR2, C5AR1, PIK3CB, VIPR1, P2RY4, FGF3, DRD1, PIK3R1, RXRB, PPY, TAS2R1, MYD88, EREG, DRD4, SST, HTR2C, TSHR, RHOA, HLA-DRB1, PTGER2, TAS2R45, MTNR1B, OXGR1, GPR20, PTK2, TAS2R39, P2RY11, HTR1E, PTK6, HRH2, CNR1, NFKB1, IRS2, FPR2, FGF1, KRT14, PLAU, CXCL11, PLAUR, CXCL8, CXCL12, CALCB, TTR, HBEGF, F9, ADRA1A, FGA, GIP, MC1R, GNAT3, TGFBR2, NTRK1, RLN3, OPRL1, PLCG1, GCGR, GPR150, SPTBN4, TACR1, IL1R1, APOB, FGF18, ADCY5, TNF, INSL5, GIPR, HRH1, GAL, DNAJC6, ALB, PDE4A, F2, RELA, ADORA2A, PDE4B, FGF5, ADCY6, PTH, NCK1, GRM7, FRS2, MET, GPR176, IRS1, BIRC3, ADCY1, TAS2R4, HGF, VIP, CCL20, NFKBIA, TAS2R42, ADRB2, APLNR

Column: PSP4-11-1527-s007.xlsx-Pancreatitis-Node_Name
Caption: that were common to multiple drug‐ADR pairs and distinct to ADRs (Figure 3a, File **S3**)  File S3  Click here for additional data file
Genes (451): CDC42, SRC, CCL16, ANXA1, FGB, TACR1, GABBR1, OPRD1, CCL20, KL, GCG, HTR1A, FFAR3, ADCYAP1, CXCL8, FPR3, ALB, AGT, GCGR, JAK2, GPR17, SCT, LPAR3, HTR2C, TAS2R41, S1PR1, OPN4, LPAR2, NPSR1, CXCL9, MTNR1A, EGFR, EPHA2, ADORA3, CXCL11, CCR5, LPAR6, GPR55, GNAQ, HTR6, PIK3CA, YES1, CCR1, UTS2R, PTPN22, HCRTR2, HLA-DQB1, REN, FYN, CCKBR, OXTR, TAS2R50, APLN, TF, CYP3A4, C5AR1, GNRH1, PMCH, NRG4, GNAI1, PDE4B, APP, TNF, EDNRA, CXCL5, OPRM1, ADRA2C, GNB1, DRD1, CCR4, ACE, MLNR, F2, GRM4, FGG, HRH4, GALR1, GHSR, GNA14, FGF1, P2RY13, FGFR4, LTB4R2, EDNRB, CXCR1, PROKR1, NMU, GRM2, TAS2R16, PLCG1, P2RY6, HTR5A, GAL, GNAI2, CCK, CD3D, LPAR1, XCL1, CCR2, LPAR5, EGF, C3AR1, GRM6, HSP90AA1, NMB, RXFP3, FGF20, MAPK3, PTGDR, MGST1, ADRB3, PLAT, ACKR3, HRH1, F2R, BTC, NPBWR2, NTSR2, TAS2R20, HTR1D, KNG1, HTR2A, F2RL1, HLA-E, ERBB4, CHRM2, CD19, QRFPR, GPR68, F2RL2, HEBP1, FGF16, NCOA3, CFTR, P2RY14, CNR2, TTR, TAS2R39, NPB, CCL19, UGT1A1, P2RY4, TAS2R1, GRPR, PPBP, GHRL, FGFR2, TAS2R14, PROK1, ADRB2, FGFR1, ADRB1, UGT1A6, POMC, CCL28, S1PR4, CFB, FGF9, CNR1, LPAR4, FGF8, SOS1, P2RY1, HRAS, UTS2B, TP53, CXCL13, CXCL16, CCKAR, AVPR1B, CXCR2, NPBWR1, KIT, TAC3, TSC22D1, OXT, PTAFR, HGF, BRAF, CCL27, PTHLH, NPY, PLAUR, CCR7, PSPN, CASR, TACR3, PTGER1, GRIN1, SERPINE1, FGF7, HRH2, P2RY11, MCHR2, P2RY12, FRS2, TAS2R60, TAS2R45, CRK, PDGFB, ERBB2, DRD4, P2RY10, BDKRB1, GNA15, GAST, KRAS, CCR8, CCR3, TAS2R3, CXCL2, FGF19, NPY1R, FGFR3, GNG2, PROK2, EDN1, AP2S1, KCNMA1, HLA-DQA1, BDKRB2, FGF22, TEK, SSTR4, AGTR1, HRH3, GNRHR, TLR3, GRIN2A, APLNR, CXCR4, UTS2, GALR3, CHUK, PTGDR2, LTA, SLC25A13, GRM5, HTR2B, ABL2, FGA, HCRTR1, NMBR, TAC1, FGF2, C5, OXGR1, HTR1F, VEGFA, PPY, GRM1, PDYN, FGF6, CXCL3, TAS2R30, SSTR1, ACE2, MCHR1, RELA, HTR7, TAS2R40, PIK3R2, KLB, C3, TLR6, ADRA2B, MET, GRM7, GRM8, HLA-DRB1, GRIN2B, TAS2R46, ADORA1, LTB4R, ADORA2A, NPFF, FGF23, P2RY2, TAS2R9, S1PR3, RXFP4, APOE, PYY, SSTR3, ATM, ADRA1D, HBEGF, PTK2, EREG, UGT1A9, NPY4R, DERL1, CHRM5, PENK, EDN2, ABL1, GNA11, TRH, PROKR2, KDR, NMUR1, CYSLTR2, TAS2R7, TAS2R4, SYT1, CYSLTR1, SUCNR1, KLK3, PLAG1, XCR1, NTS, OPRK1, PIK3R1, KITLG, OPRL1, PF4, TAS2R5, FGF5, NTSR1, CD4, EDN3, HCRT, TRHR, APOC2, CXCR3, IL2RA, CCR6, GRB7, SCN5A, TAS2R10, FGF4, SST, HTR1B, SAA1, OXER1, GPR132, PTGER3, GPR65, GNAI3, IKBKB, FPR1, PDGFA, FGF10, HTR1E, AVPR1A, TAS2R42, MLN, FFAR2, CHRM3, CXCL1, FFAR1, LAT, GRP, NMS, PDGFRA, CALCA, CXCL10, STAT5B, CCL21, QRFP, TAS2R43, UGT1A7, TAS2R38, PTGFR, SSTR5, PLG, BCR, ADRA1A, CORT, NPW, CHRM1, NFKBIA, NPFFR1, SSTR2, GPR18, TLR4, TAS2R31, PTK6, DRD3, CXCL6, CCL23, FGF17, CCR10, NOD2, CTSL, CHRM4, F2RL3, HLA-DPB1, MYD88, ADM, AGTR2, MTNR1B, HCAR2, FPR2, UGT1A10, NMUR2, GRB2, INSL5, UGT1A8, FGF3, LYN, PTGS2, DRD2, GNAT3, PRSS3, GABBR2, NPY5R, SHC1, KISS1, GALR2, RLN3, FGF18, NPS, HCAR1, GPER1, LCK, RET, PDGFRB, CCL5, PTPN11, S1PR2, GPR4, NRG1, CXCR5, NPFFR2, XCL2, HCAR3, CCL25, TAS2R8, NCK1, TAS2R19, NPY2R, PNOC, NFKB1, CYP1A2, S1PR5, CCR9, GNRH2, HP, CXCL12, ADRA1B, ADRA2A, KISS1R, GIP, DRD5, CD14, PIK3CB, HLA-DQA2, TACR2, GPRC6A, CXCR6

Column: PSP4-11-1527-s007.xlsx-Agranulocytosis-Node_Name
Caption: that were common to multiple drug‐ADR pairs and distinct to ADRs (Figure 3a, File **S3**)  File S3  Click here for additional data file
Genes (9): HLA-DQB2, PTGS2, CD19, TP53, HLA-DQB1, HLA-DRB4, CD3D, GRB2, HLA-DRB1

Column: PSP4-11-1527-s007.xlsx-Thrombocytopenia-Node_Name
Caption: that were common to multiple drug‐ADR pairs and distinct to ADRs (Figure 3a, File **S3**)  File S3  Click here for additional data file
Genes (131): TRIM24, PIK3R2, PALB2, AGK, CAMK2G, KLB, FGF5, JAK1, GRIN2B, NRAS, FGF10, YES1, ERBB2, APOE, IFNAR2, PIK3CA, PIK3R1, FGF17, ERBB4, AKAP9, NRG1, FGF3, KDR, EREG, PTK6, IFNGR2, MAPK3, ITK, FGF9, LAT, CRK, PIK3CB, OCRL, CFH, LYN, KL, TEK, STAT2, GRB2, CD19, CRKL, CHUK, PDGFRB, RET, ICOS, CSF2, FGF16, TFRC, FGF7, FGFR2, IKBKB, GRIN1, PLCG1, ITGB3, STAT5B, SCARB2, FGF1, CD3G, FGF19, FGFR4, FGF4, MAP2K2, SHC1, FGF2, FCGR1A, HGF, BTC, PDGFB, SRC, FYN, FGFR3, PECAM1, ITGA2, BTK, SOS1, PDGFRA, NTRK1, VTN, PTPN22, NFKB2, IFNA2, HLA-DRB1, HRAS, VAV1, LCK, ABL1, FGF8, HLA-DRB3, JAK2, ABL2, EPHA2, IL3, FGF23, BRAF, IFNG, EGFR, ITGA2B, STAT1, FGF20, MAP2K1, FGFR1, VEGFA, MAPK1, FGF18, IFIH1, CD3D, GAB2, FRS2, BCR, GRB7, FGF6, ALB, FCGR3A, VWF, MET, FCGR2A, CDC42, IFNAR1, IFNGR1, KIT, NRG4, HBEGF, KITLG, TYK2, NFKB1, PTPN11, FGF22, HSP90AA1, PTK2, NCK1, PDGFA
